Paper: PMC7303013
Gene lists read by software from the paper's tables and supplementary files (Rummagene). Names were converted to human gene symbols, whatever the organism studied; row order is not kept.

Column: 41380_2020_767_MOESM8_ESM.xlsx-c-Fos_c-Jun_TargetsOverlap-Symbol
Caption: between c-Fos and c-Jun bound target sites. For full gene list, see Supplementary Table **S3**  Table S3
Genes (1553): AAMDC, AARSD1, ABCA3, ABCC1, ABCC10, ABHD14A, ABHD14B, ABHD15, ABHD17B, ABHD17C, ACADM, ACBD3, ACBD6, ACHE, ACO1, ACOT12, ACOT13, ACSL6, ACTB, ACTL10, ACTR10, ACTR1B, ADAM9, ADAR, ADCK2, ADD3, ADO, ADPGK, ADRB2, AEBP2, AFF4, AFG2A, AGAP1, AGAP2, AGGF1, AGPAT1, AGRP, AK6, AKAP10, AKTIP, ALAD, ALS2, AMD1, AMPH, ANAPC1, ANAPC13, ANKIB1, ANKMY1, ANKRD11, ANKRD12, ANKRD13B, ANKRD13C, ANKRD17, ANKRD37, ANKRD46, ANKS3, ANO6, AP1AR, AP3B1, AP3S1, APAF1, API5, APOBR, APPL1, ARF1, ARF4, ARF6, ARFGAP2, ARFGEF1, ARFGEF2, ARGLU1, ARHGAP21, ARHGAP26, ARHGAP35, ARID1A, ARID4B, ARIH2, ARL4A, ARL4C, ARL8B, ARMC1, ARMC5, ARMC6, ARMC8, ARPC4, ARPC5L, ARPP19, ARRDC2, ASAP1, ASPNAT, ATAD1, ATAD5, ATF4, ATF7, ATF7IP, ATG12, ATIC, ATL1, ATM, ATOSA, ATP1A3, ATP1B1, ATP2B1, ATP5F1A, ATP5F1D, ATP5MC2, ATP5PF, ATP6V0D1, ATP9B, ATPAF1, ATRAID, ATRNL1, ATXN7L2, AUP1, AVPI1, AZI2, B3GALNT2, B3GALT4, B3GALT6, B3GAT3, BACH1, BACH2, BAHCC1, BAZ1B, BBS2, BCL2L1, BCL2L11, BCL2L13, BCL6, BCL7B, BCL9L, BCLAF1, BIRC2, BLOC1S3, BLTP3B, BMAL1, BNIP2, BNIP3, BORA, BORCS6, BRD2, BRICD5, BRIX1, BRPF1, BRWD1, BTG1, BUD23, C12orf60, C2CD5, C8orf82, C9orf78, CACNA1B, CADM1, CAMK2N1, CAMKK2, CAMSAP2, CAMTA1, CAND1, CANT1, CAP2, CAPRIN1, CAPZA2, CARD19, CARS1, CASKIN1, CATSPER2, CBX4, CCAR1, CCDC138, CCDC166, CCDC25, CCDC47, CCDC62, CCDC85B, CCL25, CCN4, CCNF, CCNG1, CCNG2, CCNI, CCNY, CCNYL1, CCPG1, CCSAP, CCSER2, CCT3, CD2AP, CD9, CDAN1, CDC14B, CDC27, CDC42BPA, CDC42EP4, CDCA2, CDKN2AIP, CDKN2D, CDT1, CEBPG, CELA1, CENPB, CEP104, CEP120, CEP131, CEP170B, CEP63, CEP68, CEP76, CEP85, CEP85L, CEP95, CERS2, CERT1, CETN3, CFAP184, CFAP20, CHAC1, CHCHD1, CHD1L, CHD7, CHERP, CHFR, CHMP1A, CHMP2A, CHPF2, CHRAC1, CHRM4, CHST8, CHSY1, CIAO1, CIAO2B, CIART, CIB1, CILK1, CILP2, CIRBP, CIRSR, CISD1, CISD2, CITED1, CITED2, CITED4, CIZ1, CLCN3, CLIC4, CLN3, CLN8, CLOCK, CLPTM1, CLSTN1, CLUH, CNBP, CNNM2, CNOT11, CNOT3, CNOT7, CNPPD1, CNTN2, CNTNAP1, CNTRL, COA5, COBLL1, COG3, COMMD3-BMI1, COPB1, COPB2, CORO2B, COX15, COX18, CPEB3, CPNE3, CPSF7, CRAMP1, CRAT, CRBN, CREB1, CREB3, CREBBP, CREBRF, CREG2, CREM, CRMP1, CRTAC1, CRTC2, CRY2, CSNK1D, CSNK1E, CSNK2A1, CSRNP1, CTCF, CTDNEP1, CTDSPL, CTPS1, CTSB, CTSZ, CTTNBP2NL, CUTC, CX3CL1, CYB5D2, CYP1B1, CYP39A1, CYTH1, DAZ2, DAZAP2, DBP, DCAF6, DCAF8, DCDC2, DCP1A, DDB1, DDHD1, DDI2, DDN, DDR1, DDX42, DDX5, DDX50, DEK, DENND2A, DENR, DEPDC1B, DFFB, DGAT2, DGCR8, DGKD, DGUOK, DHRS1, DHRS11, DHRS13, DIDO1, DIP2A, DLEC1, DLGAP2, DNAAF5, DNAI4, DNAJA2, DNAJB1, DNAJB12, DNAJC30, DNALI1, DNLZ, DOCK3, DOCK4, DOCK7, DOLPP1, DOP1A, DOT1L, DPP8, DQX1, DR1, DSEL, DTWD2, DTX1, DTYMK, DUSP1, DUSP28, DYNC1LI2, DYNC2I2, DYNLL1, DYRK2, E2F1, E2F5, EARS2, EDRF1, EEA1, EED, EEF2, EFHD2, EFR3B, EGR1, EGR3, EHD3, EIF1B, EIF3M, EIF5A2, EIF5B, EIPR1, ELAC1, ELAVL1, ELF1, ELK4, ELP5, ENDOV, ENO2, ENO3, ENOPH1, ENOX1, ENTPD7, EP300, EPC1, EPC2, EPHB1, EPM2AIP1, ERC1, ERGIC3, ERO1A, ERO1B, ERP29, ESCO2, ESRP2, ESYT2, ETNK1, ETV3, ETV5, EXOC6, EXOC6B, EXOG, EZH2, FA2H, FAF1, FAM117B, FAM131A, FAM13B, FAM171A2, FAM174A, FAM220A, FAM234A, FAM78A, FANCC, FANCF, FANCM, FASN, FASTK, FASTKD4, FAT4, FBXL16, FBXL2, FBXL5, FBXO10, FBXO21, FBXO47, FBXO9, FBXW8, FDFT1, FDXACB1, FGF11, FGFBP3, FGFR1OP2, FIBP, FJX1, FKBP1B, FKBP3, FKBP5, FKTN, FLCN, FNDC3A, FOSL2, FOXH1, FOXK2, FOXM1, FOXN2, FOXO1, FOXO3, FOXO6, FOXP4, FRAT2, FRMD6, FTH1, FXR2, FZD4, G2E3, G3BP1, G3BP2, GABARAPL1, GABBR2, GABPA, GAK, GALC, GALNT7, GARNL3, GART, GAS2, GAS2L1, GATA2, GATAD2A, GCAT, GDF15, GDPD1, GDPGP1, GEMIN2, GET1, GET3, GFOD1, GFPT1, GGA1, GGNBP2, GGPS1, GID8, GIT1, GLB1, GLG1, GLS2, GLTP, GLUD1, GLUL, GMDS, GMPS, GNA12, GNAO1, GNAQ, GNAZ, GNL1, GNPNAT1, GNS, GOLGA1, GOLGA5, GOLGA7, GORASP1, GPATCH11, GPATCH2L, GPBP1, GPR107, GPR155, GPR180, GPR19, GPR3, GPRC5B, GPSM3, GPT2, GRB2, GRIN1, GRIP1, GSK3B, GSN, GSTO2, GTF2A2, GTF2E2, GTF2H1, GTF2I, GTPBP1, GTPBP6, GTSE1, GUSB, H2AX, H2BC13, H4C16, HACE1, HAUS4, HCCS, HDGFL3, HEATR5B, HEBP2, HERC1, HERC2, HERPUD2, HES6, HEXA, HEXB, HEY1, HIC2, HIGD1A, HINT1, HINT2, HINT3, HIVEP2, HJURP, HLA-DMA, HLCS, HMG20A, HMG20B, HMOX2, HNRNPC, HNRNPDL, HNRNPH1, HNRNPK, HNRNPLL, HNRNPU, HOOK3, HPS5, HPS6, HS2ST1, HSP90AA1, HSPA2, HSPA4L, HSPA5, HSPA8, HSPD1, HSPE1, HTRA2, HUNK, HYLS1, ICMT, ID4, IDH2, IER3IP1, IER5, IFNAR1, IFRD1, IFT140, IFT52, IFT57, IGF2R, IGSF3, IKBIP, IKZF3, IL6ST, IMMT, IMP3, ING1, ING5, INPP5K, INSIG1, IPMK, IPO7, IQCK, IRF2BP1, IRF2BPL, IRS1, IRS2, ITGAV, ITPKA, ITPKB, ITPRID2, IVNS1ABP, IWS1, IZUMO4, JAG2, JAK1, JMY, JPH3, JUN, JUNB, KATNAL1, KAZALD1, KBTBD12, KCNA2, KCNK9, KCNMB4, KCNQ3, KCTD12, KCTD17, KCTD20, KCTD3, KCTD7, KCTD8, KCTD9, KDELR2, KDM2A, KIAA0319L, KIF13B, KLC1, KLF13, KLF15, KLF3, KLF4, KLF6, KLHDC10, KLHDC2, KLHL21, KLHL24, KLHL29, KMT2B, KMT2E, KPNB1, KRI1, KRIT1, KSR1, LACTB, LAMTOR2, LAMTOR3, LARP4, LCORL, LENG8, LGI2, LIMK1, LIN54, LIPT2, LMNB1, LNPEP, LONP2, LPAR1, LPXN, LRCH1, LRCH3, LRFN4, LRP2BP, LRRC24, LRRC4, LRRC73, LRRC8A, LRSAM1, LYAR, LYSMD2, LYZL4, LZTS3, MACO1, MACROD2, MAEA, MAFG, MAML1, MAML3, MAN2A1, MANF, MAP1A, MAP2K7, MAP3K4, MAP4K5, MAPK14, MAPK1IP1L, MAPK6, MAPK7, MAPK8IP3, MAPKAPK5, MAPT, MARS2, MAST2, MAT2A, MBD3L1, MBTD1, MBTPS1, MCOLN1, ME2, MED1, MED11, MED12L, MED26, MED28, MEF2D, MEGF8, MEPCE, MEX3C, MFSD11, MGAT2, MGME1, MIB2, MIER1, MINDY2, MIPOL1, MLEC, MLF2, MLH1, MLXIP, MOB3A, MORN4, MPC2, MPDU1, MPG, MPV17L, MPV17L2, MRGBP, MRM1, MRPL17, MRPL18, MRPL45, MRPL49, MRPS28, MRTFA, MSH2, MST1, MTCH1, MTCH2, MTF2, MTG1, MTHFSD, MTMR10, MTMR2, MTMR4, MTSS1, MXD1, MYH9, MYL4, MYO19, MYO1D, MYRF, MYSM1, MZT1, NAA15, NAA25, NAA35, NAB1, NACC1, NAGPA, NALCN, NAMPT, NAP1L1, NAP1L4, NAPEPLD, NCAPG, NCAPG2, NCDN, NCK2, NCOA3, NCOR2, NCS1, NDRG1, NDST2, NDUFA10, NDUFA11, NDUFA6, NDUFV2, NEDD4L, NELFE, NELL2, NEO1, NETO2, NF1, NFYB, NIPA2, NKX6-2, NME2, NMT2, NOA1, NOB1, NOL9, NOP9, NPAT, NPM1, NR1D1, NR2F1, NR2F6, NR4A3, NRBP1, NRM, NSMF, NT5C3A, NTHL1, NUCKS1, NUCLEOLIN, NUDC, NUDT3, NUDT6, NUDT9, NUP153, NUP214, NUP35, NUP43, NUP54, NUP98, NUPR2, NUS1, NUTF2, NXPE3, OBI1, OCEL1, ODC1, ODR4, OGA, OGDH, ORAI1, ORMDL1, OSBPL8, OTUD3, OTUD4, OTUD7B, OXSR1, P2RX4, PABIR1, PABPC1, PABPN1, PAFAH1B2, PAIP2, PALM, PARD6B, PARK7, PATE2, PAWR, PAXBP1, PBX2, PCBD2, PCCA, PCDH9, PCGF3, PCGF5, PCIF1, PCNX2, PDAP1, PDCD5, PDE4A, PDE5A, PDIA3, PDXDC1, PDXK, PEAK1, PER2, PEX1, PEX11B, PEX12, PEX2, PEX7, PFN1, PGAP1, PGAP4, PGP, PGRMC2, PHAF1, PHF21B, PHLDA3, PHRF1, PHTF2, PHYHIPL, PI4K2A, PI4KA, PICALM, PICK1, PIERCE2, PIGG, PIGW, PIP4K2C, PIP5K1B, PIP5K1C, PISD, PITPNA, PITPNB, PJA2, PKD1, PLAGL2, PLCH2, PLCXD2, PLEC, PLEKHF2, PLEKHG2, PLEKHH3, PLK2, PLOD1, PLPP3, PLPP6, PLSCR3, PLXNB1, PMEPA1, PMS1, PNRC1, POC1A, POFUT1, POFUT4, POLDIP3, POLG, POLG2, POLK, POLR2B, POLR3E, POMGNT2, POMT1, POP5, POR, PPA1, PPFIBP1, PPHLN1, PPIL6, PPM1D, PPM1E, PPM1G, PPP1CA, PPP1R12A, PPP1R14A, PPP1R16A, PPP1R18, PPP1R1A, PPP1R35, PPP1R3E, PPP1R9B, PPP2R2C, PPP2R2D, PPP3CA, PPP3CC, PPT2, PRDM11, PRDM2, PRDM4, PRDM9, PRDX1, PREP, PREX1, PRICKLE1, PRKAA2, PRKAG1, PRKAR1A, PRKAR1B, PRMT7, PRND, PRNP, PROCA1, PRR15, PRR3, PRR7, PRRC2A, PRRC2B, PSAP, PSEN2, PSKH1, PSMA6, PSMB4, PSMB9, PSMD11, PSMD14, PSME2, PSME4, PSMF1, PSMG2, PTBP3, PTEN, PTK2B, PTP4A2, PTPDC1, PTPN13, PTPN2, PTPRS, PTTG1IP, PUS1, PUS7, PWWP2A, PWWP3A, PYGO2, QRICH1, QTMAN, RAB11A, RAB1B, RAB22A, RAB33B, RAB34, RAB5A, RAB5B, RAB5C, RABAC1, RABGAP1, RACGAP1, RACK1, RAD1, RAD17, RAD23B, RAD52, RAD9B, RAI1, RALBP1, RAN, RANGAP1, RAP2A, RAPGEF6, RASAL2, RASL11B, RASSF3, RB1CC1, RBBP6, RBL2, RBM15B, RBM45, RBM48, RBM6, RCAN3, RCBTB1, RCC1, RDX, REL, REPIN1, RETREG2, REV3L, RFWD3, RFX1, RFX7, RGL2, RGMB, RHBDL3, RHOA, RING1, RINT1, RMDN1, RMI1, RMI2, RMND5A, RNASEK, RND2, RNF10, RNF103, RNF111, RNF122, RNF123, RNF126, RNF146, RNF168, RNF170, RNF185, RNF187, RNF217, RNF24, RNF31, RNF32, RNF44, RNF5, RNFT1, RNFT2, RNGTT, RNLS, RNPEPL1, RNPS1, ROBO1, RPF1, RPL11, RPL12, RPL17, RPL26, RPL27A, RPL28, RPL30, RPL35, RPL36AL, RPL37, RPN1, RPRD2, RPS10, RPS18, RPS23, RPS6KA1, RPS6KA2, RPS7, RRAGA, RRAS, RRN3, RRP36, RRP7A, RSBN1, RSF1, RTBDN, RUFY1, RUFY2, RUSC1, RXYLT1, S100A10, SAC3D1, SACM1L, SAFB, SAFB2, SAMD15, SAR1A, SARM1, SART1, SAXO6, SAYSD1, SC5D, SCAF11, SCAF4, SCAI, SCN1B, SCRN3, SCX, SCYL3, SDE2, SDF4, SDHAF2, SDK2, SEC23A, SEC24D, SEC31A, SEC61A1, SECISBP2L, SEL1L, SEMA4D, SEPSECS, SERF2, SERINC1, SERINC5, SETD2, SFPQ, SFT2D2, SGF29, SGMS1, SGO1, SGPL1, SH2B3, SH3BGRL2, SH3BP4, SHB, SHC3, SHLD2, SIRT1, SKIC2, SLC12A2, SLC12A6, SLC16A14, SLC1A2, SLC22A17, SLC25A12, SLC25A15, SLC25A27, SLC25A3, SLC25A33, SLC26A8, SLC2A1, SLC30A1, SLC35E4, SLC35F5, SLC39A10, SLC3A2, SLC41A1, SLC5A6, SLC61A1, SLC6A6, SLC7A6OS, SLF2, SMAD1, SMAD2, SMARCA2, SMARCA4, SMARCA5, SMARCAD1, SMDT1, SMG1, SMG5, SMG6, SMG9, SMIM14, SMNDC1, SMPD2, SMURF2, SNAP29, SNAP91, SNAPC3, SND1, SNIP1, SNX11, SNX13, SNX3, SNX30, SNX5, SOCS1, SON, SORBS1, SOS1, SOST, SOX12, SP2, SP3, SPAG7, SPAG8, SPATA33, SPG7, SPICE1, SPIN1, SPOCK1, SPR, SPRED2, SPRYD3, SPTY2D1, SRD5A3, SRF, SRP54, SRR, SRRT, SRSF10, SRSF2, SRSF7, SRXN1, SSBP2, SSBP3, SSH2, SSU72, ST3GAL3, STAG1, STARD4, STAU1, STIP1, STK11, STK4, STKLD1, STRN, STT3B, STUB1, STX4, STX6, STXBP5L, SUB1, SUDS3, SUGP2, SUMO2, SUMO3, SUN1, SURF4, SURF6, SUSD6, SWSAP1, SYNCRIP, SYNGR1, SYPL1, SYVN1, TACC3, TADA1, TADA2B, TADA3, TAF10, TAF5, TAF9, TAFA2, TAGLN3, TAMALIN, TANC2, TAOK3, TAP1, TAS1R1, TASOR, TATDN2, TBC1D10A, TBC1D10C, TBC1D8, TBC1D9, TBCA, TBCD, TBPL1, TCEANC2, TCP1, TCP11, TCTA, TDP2, TEAD1, TEF, TESK2, TEX10, TEX264, TEX38, TFCP2, TGDS, TGFA, TGIF2, THADA, THSD1, THUMPD3, TIGD2, TIRAP, TJP2, TJP3, TKFC, TKT, TLE1, TLE3, TLE4, TLK1, TLN1, TLNRD1, TM2D2, TM9SF3, TMCC3, TMCO1, TMED8, TMEM101, TMEM106C, TMEM116, TMEM127, TMEM129, TMEM14C, TMEM150A, TMEM158, TMEM165, TMEM17, TMEM175, TMEM179, TMEM219, TMEM238, TMEM263, TMEM39B, TMEM50B, TMEM59, TMEM60, TMEM79, TMEM80, TMEM86A, TMPO, TMPPE, TNRC18, TNRC6A, TNS2, TOB1, TOM1, TOMM34, TOMM6, TOP1, TOP6BL, TOPORS, TOR1A, TP53I13, TP53INP2, TPPP, TPR, TPST2, TPT1, TRAF2, TRAM1, TRAPPC12, TRAPPC6A, TRIB1, TRIM11, TRIM13, TRIM27, TRIM67, TRIO, TRMT1, TRMT10C, TRMU, TRNP1, TRPC4AP, TRUB1, TSACC, TSC2, TSGA10, TSLIG3C, TSNAX, TSPAN14, TSPAN3, TTC19, TTC21A, TTC32, TTC34, TTC7A, TTL, TTLL5, TUBB4A, TUBGCP2, TULP3, TUT7, TWF1, TWSG1, TXN, TXNDC9, TXNL4A, TXNRD3, U2SURP, UAP1, UBE2D1, UBE2D3, UBE2G1, UBE2G2, UBE2M, UBE2W, UBE3A, UBE3D, UBFD1, UBN2, UBQLN4, UBTF, UBXN2A, UCK2, UFL1, UFSP1, UGDH, ULK2, UNC50, UNC5D, UPF1, UPF2, UPF3A, UQCRFS1, URGCP, USF2, USP10, USP20, USP22, USP36, USP38, USP6NL, UTP18, VAMP4, VAPA, VAT1, VCL, VCPKMT, VDAC3, VIPR1, VMAC, VPS18, VPS26C, VPS29, VPS33A, VPS37A, VPS37B, VPS37C, VPS4A, VPS51, VPS52, VTN, WBP11, WBP4, WDFY2, WDFY3, WDR26, WDR36, WDR41, WDR45B, WDR47, WDR48, WDR75, WIPI1, WIPI2, WIZ, WNT9A, WTAP, WWOX, XPOT, XRCC3, XTBD1, XYLT1, XYLT2, YAP1, YEATS2, YEATS4, YPEL2, YWHAZ, YY1, ZBED3, ZBTB1, ZBTB11, ZBTB14, ZBTB18, ZBTB25, ZBTB26, ZBTB41, ZBTB44, ZBTB49, ZBTB6, ZBTB8A, ZC3H18, ZCCHC14, ZCRB1, ZCWPW1, ZFAND3, ZFAT, ZFHX3, ZFP36L2, ZFP64, ZFP90, ZFP91, ZFR, ZFYVE21, ZKSCAN2, ZKSCAN8, ZMIZ1, ZMYND19, ZNF12, ZNF169, ZNF202, ZNF208, ZNF266, ZNF277, ZNF365, ZNF384, ZNF503, ZNF511, ZNF558, ZNF605, ZNF622, ZNF644, ZNF653, ZNF655, ZNF669, ZNF703, ZNF764, ZNF768, ZNF775, ZNF827, ZNHIT2, ZNRF2, ZSCAN18, ZSWIM4, ZSWIM6, ZSWIM7, ZSWIM8, ZXDC, ZZEF1, ZZZ3
